Paper: PMC11633382
Source: Rummagene, which extracts columns of genes from supplementary tables. Genes are given as human symbols even where the study used another organism, and not in the table's order.

Column: mbio.03133-24-s0002.xlsx-Ribosomal_Genes-Unnamed_2
Genes (72): FAU, RPL10, RPL11, RPL13, RPL13A, RPL14, RPL15, RPL17, RPL18, RPL18A, RPL19, RPL21, RPL22, RPL23, RPL23A, RPL24, RPL26, RPL27, RPL27A, RPL28, RPL29, RPL3, RPL30, RPL31, RPL32, RPL34, RPL35, RPL35A, RPL36, RPL36A, RPL37, RPL37A, RPL38, RPL39, RPL4, RPL41, RPL5, RPL6, RPL7, RPL7A, RPL8, RPL9, RPS10, RPS11, RPS12, RPS13, RPS14, RPS15, RPS15A, RPS16, RPS17, RPS18, RPS19, RPS2, RPS20, RPS21, RPS23, RPS24, RPS25, RPS26, RPS27, RPS27A, RPS28, RPS29, RPS3, RPS3A, RPS4X, RPS5, RPS6, RPS7, RPS8, RPSA
